Gene lists read by software from the paper's tables and supplementary files (Rummagene). Names were converted to human gene symbols, whatever the organism studied; row order is not kept.

Genes (1098): SF1, C1orf21, JAKMIP1, PLPP2, TGFBR3L, LGR6, KIF1A, TSKS, ASPNAT, VIT, SDK1, COL6A2, CHGA, ZNF703, F8A3, C17orf107, LDB3, MT-ATP8, VWA3B, DNMT3L, RFX2, TMSB15A, PTPN12, FBXO39, SHANK1, FIBCD1, ERICH4, EPHA2, ROPN1B, GIPC2, LRTM3, LRFN1, SP2, RRAGC, LDLRAD2, RAD51AP1, CCL4L1, B3GNT7, LYPD2, MOG, MT-ND4, BEX5, ZNF543, TXNDC2, SPTLC3, KIFC2, PDZD4, HMGN5, RNF208, MCRIP1, CHRM4, FAP, GPR152, SFTPD, LRRC46, PTPRM, FKBP1A, H1-8, OCM, ALKAL2, NNMT, SLC33A2, MAB21L3, NXPH4, ATF7, MAB21L1, CSF2RA, ATN1, TMOD1, ANXA3, GATAD2B, CREB3L3, CAPZB, FKBP10, ZNF229, AP3B2, CFAP73, AVPI1, MT-CYB, ALPK3, DIRAS1, PCDHGB7, CREG2, ZNF530, NCAM2, TNFRSF13C, SDCBP, KIR2DL3, MYBPHL, CFAP184, TSNAXIP1, FAM209A, SLC52A2, ZDHHC19, TLR3, ERBB2, PPL, CTU1, CPS1, NPIPB3, CXCL10, DHRSX, PRSS57, S100A8, RAG1, RPS28, WNT1, SHISA3, SARS2, HGH1, ZNF709, PXDN, ZFP36L2, DNASE1L3, ADGRG1, NCKAP5, PAM16, ZCWPW1, PPP1R1A, SH2D1B, COL27A1, HHLA2, CD248, GNG5, RCCD1, FOXE3, TCF7L2, PDCD1, CEP55, GUCY2D, ZNF221, LAYN, RLN3, PALD1, ZP1, NAALADL1, S1PR5, LDHD, KRT5, CAMK2N1, SERPINA9, POU2F2, EOMES, RAB43, GNG10, PYHIN1, PRR15, REX1BD, VCAM1, INSC, MATK, TPP1, RIPOR1, RGPD4, RPL27A, LPAR3, DCSTAMP, MAMLD1, KIR2DL1, HES7, BSPRY, FDXACB1, LMAN1L, BTBD17, KLK1, CYP2E1, H2BC3, BASP1, TULP2, FGFBP1, NKG7, OOSP1, SLC2A12, H2AC15, SCN1B, EIF5AL1, OLFML3, FBXO24, PAK6, SHPK, ERFE, CLEC17A, IFNL2, KLRC1, FOSL1, ECE2, REEP1, HASPIN, MT-ATP6, MGST1, GSTM5, CLEC14A, CEACAM5, FHDC1, PRTG, BICRA, CXCL5, RNF150, NTRK1, ZSCAN23, CCDC9, DCST2, DMTN, ARHGEF28, TTC38, LILRB3, CAMK1G, IL5, HK2, GALR2, SPAG6, STMP1, TCF7L1, LCMT2, DNAJB13, MUC6, EVI2B, CA7, CIMAP2, H2AC14, LRP2, PHLDA3, TM4SF19, PER1, ZMYND10, MRI1, PKDREJ, TOGARAM2, CORT, SLPI, CADM1, DPP10, EFCAB12, PPDPF, SLC26A1, SOX13, DACT3, CA12, MYO18B, HNRNPA3, UBE2B, KRT18, IFITM2, TNIP3, AWAT2, ZFP30, LLGL2, UCP2, SFRP4, S100A10, OTX1, RMI1, ARSL, BCL6, WASF2, AGRP, KLRC4-KLRK1, NFIC, KISS1R, TREML4, GZMM, SAXO5, SLC34A1, RNF26, APOA2, AXL, PAPLN, PCDHGA11, FGF17, SEPHS2, SLC1A2, OR5K2, LAMC3, COXFA4L2, HRH1, NPIPB6, HBD, SLC12A5, JMJD7, RPL39, HES4, MYBPC2, FMOD, PET100, ZNF287, CCIN, SHISA7, CYP11A1, MPIG6B, MUC1, FAT4, HSD17B13, SEC14L3, TMC3, GAS1, CTRC, AOC3, C1R, AFAP1L1, NAP1L5, PTMS, CPLX1, BOLA2B, SETD1B, APOBR, HNRNPA0, TOB1, ANKRD20A1, C16orf96, HNF1A, MAP1LC3B, CAV2, FABP4, KCND1, RUFY4, SPON2, SCN8A, SPACDR, SYNGR3, SHE, SLC18A1, GPR3, FSD1, SFN, LIMS3, KLHL10, TAF6L, ARHGEF33, IMPG1, GPR173, FOXI1, PCBP4, LCN12, TAB2, IL27, OTUD7A, CAMK2B, AKR1C2, ACY1, ASB15, GZMH, MOB3A, CDKN1C, GSTO2, PITPNB, C10orf95, CELA2A, ANKDD1A, DPM3, CCDC102A, F5, CPXM2, MMP11, FAM53A, CCN1, SRPK3, SLC38A5, FOXD2, HORMAD1, ARHGEF25, PTP4A1, KREMEN1, DTHD1, ZNF575, PRSS23, ZNF835, SCRT2, RIBC2, PGF, STXBP6, RHEBL1, MCEMP1, PCDHGB6, CUZD1, LCTL, PABPC1, MT-ND2, DDT, MPL, H2BC21, IRS2, MUC12, CD164L2, LY6G6C, LRFN2, SYT8, GARIN2, PLAAT5, SOFU1, LILRA3, FBXL6, MGP, FGFR3, PYCR3, PLEKHG4, HOXB9, LAPTM4A, FOSB, TAS2R41, CNIH2, USP4, TSEN54, KLHL31, CCM2L, ZNF582, CATSPERQ, VNN1, ZMAT4, ALDH4A1, TOP1, WIPF3, G0S2, ADAMTS16, VWCE, RLBP1, ALDOB, NLRP14, RTP4, JAM2, NMUR1, NHLH1, CD207, RPL41, KLF6, EPDR1, KIF19, SHOC1, HNRNPD, GAPDHS, CEP78, COPS9, PPIAL4G, DCST1, FBLIM1, VSTM5, METRN, TAS1R3, TMEM132D, TMEM88, EIF5A, IDO1, NOXA1, SMAD9, RAB13, TM4SF20, ADAMTS7, ARHGEF19, P2RY4, ST18, MT-CO2, OPRM1, CCNK, TNFSF15, ENPP5, ZNF285, KCNJ14, PLEKHF1, KLRC4, LHFPL5, KHDC1, COL4A1, RTKN, MT-ND5, MYADM, VASH2, PRKD2, TRPA1, RADIL, BTBD19, C1orf226, LMNB1, TMEM158, HTR4, BICDL2, NFIX, SH3D19, MT-ND4L, MANEAL, UBE2R2, POU2AF1, OSBPL5, TSPAN32, ROPN1L, CCDC89, IFNL1, HTR6, CXCL17, CCDC78, MLC1, PROK2, GNA14, IER5L, TMEM63C, ADAMTSL2, ULBP3, PLXNA4, MYOM2, MBD6, CERCAM, RPLP1, ATP1B2, CALHM1, FUS, TNFRSF19, TNFSF11, C5AR1, BCL2L10, GARIN1A, GRIN1, JAG2, STX1B, CXCL2, FOLR3, H3C1, C1orf146, ASIC1, BEND6, FRMD6, KIF7, LY96, B4GALT1, IGSF9, RFPL2, CMKLR1, RCVRN, CD63, ZNF572, CRB3, IPO4, PPTC7, A3GALT2, LMOD2, TLCD1, CLRN1, SPTBN5, CAMK1D, AMPH, MAP6, PDE2A, NINL, CMBL, ZNF80, PTGER1, CIMIP2B, CLTRN, UNC5C, ULBP2, MT-ND6, INHBB, RBP5, SPIN2A, TTC36, LIN28A, HRNR, TTLL8, TSPOAP1, EHD2, TPBG, FRMD7, ITLN2, HOXB7, PDGFRB, RBM47, IRGM, OR2B2, GATA6, VAMP2, IKZF4, RALGDS, SLC39A2, FBLN2, U2AF1, TIGD5, ZNF84, MAP2K3, TGFB1, GJB4, MARCKS, GABBR1, MT-CO1, MIDN, S100A1, PIR, KLLN, HESX1, CDH20, C16orf90, LRRC43, PABPC1L, GNRHR, NBPF3, SLC34A3, NPIPB5, SP7, STOX1, MAPK13, UBE2T, TERB1, ENTPD3, KLF7, FN3K, CYP2C8, PGRMC2, C4orf50, FABP6, ZMYND15, KCNC3, ACTRT3, PPP3R1, CPEB1, DNAI3, POLR2A, CCL4L2, GPR151, TUSC3, ZNF547, APOL4, H2AC25, CFAP65, PHF21A, TONSL, PTGDS, COLGALT2, NIPAL4, LYPD4, SPC25, THEM6, SEMG1, OR2T11, IHO1, SPATA31H1, USP17L2, KLF2, DNLZ, ALDH1A3, PCDHGB4, FCAR, CALCA, PRTN3, ZFHX3, ARVCF, ID3, CNTNAP3, NUDT7, SPI1, NOTCH3, PRKACA, FTCD, BORCS8-MEF2B, KANK3, CFAP263, CSTB, ZNF491, ALDH1A2, GPR153, C3orf18, ITPRIPL1, NYAP2, RPH3A, PDLIM4, SIRT4, NACAD, CLDN24, MSRB1, NANOS3, PFKFB3, BRI3, TMEM102, ZWINT, LHB, RASSF3, ACKR2, ELOVL3, CTDNEP1, BCAR1, ZNF773, PRSS16, TNNT3, MUSTN1, LGALS9B, P3H4, BFSP1, CES1, H2AC12, PNMA5, SLC26A3, BCORL1, GZMB, SF3B4, KIAA1217, PRRT4, UPK2, PIP, GPR142, DPF1, PODN, ZNF132, NDUFB3, ZNF385D, C8orf58, ARL5C, RPL27, RANBP10, RAP1GAP, RBPMS2, PBX2, WTIP, B3GAT1, TMEM74B, PHETA2, GUCY2F, AWAT1, LCNL1, KLRC2, KLRK1, CHADL, TERF2, LRP1B, CSNK1D, RPL28, TCL1B, MIB2, KIR2DL2, ZNF600, FAM222A, PCSK4, ITGAD, SYNPO, DIPK2B, STUM, RAB11B, FXYD1, DEGS2, TRO, UBE2J1, RORB, NFKBIA, CASTOR2, PRKCG, LCT, KIAA0319, VPS26A, HOXA4, ZNF419, CYP4F22, C11orf96, CTNNA3, SLC22A1, CFAP45, INSRR, GFPT2, PPP1CB, SPRED3, KRTAP10-2, GPSM1, SGCD, RASAL1, RGS17, CD209, EPCIP, PRF1, SCGB3A1, TAF15, SLC28A1, CLDN9, PABPN1L, C8G, LIPF, SSBP3, LRRC31, HOXA10, UBALD2, VWA5B2, LAD1, EPHX4, ASCL2, F8A1, CEBPA, JAKMIP2, ZBTB7C, HOXC4, SLCO3A1, RNF175, SLC25A10, DMKN, MYO6, HHIPL1, LRP3, ZNF772, PANX2, SLC1A7, MUC5B, ID1, JUN, NPRL3, CATSPER3, FEM1C, STPG3, SSTR4, CHSY3, CYP2A6, USB1, TAS2R50, MMP23B, H4C3, H1-5, ZNF608, SLC9A1, CSRP3, POTEG, PCDHGA7, KREMEN2, RPS16, MT-ND1, PDGFD, AKIRIN2, H2AC20, ZFAND3, PRKCD, HSD17B14, VMO1, SFRP2, CRABP2, SLC9A2, GPR20, PCBP1, FOXD4, FZD4, OR1D5, CNGA1, KCNK10, MKRN3, RSPH14, RPS21, XPNPEP2, CCNG2, LENEP, ZNF385A, SHH, PIERCE2, JMJD4, TCEAL4, ZNF865, AGTR1, FFAR1, CACNA1A, FIGN, LMO3, PRAP1, SLC13A3, HNRNPUL2, TBX21, TAS2R46, ZSCAN31, PHLDA2, NR1I3, NUAK1, POLR3G, HBB, PHACTR1, RIMBP3B, A4GALT, POM121C, AKAP5, RHOV, CBFA2T3, ELAVL3, TMEM119, RHOXF2, RAB7A, FAM78B, MSANTD1, PPFIA3, FHOD3, PTGFRN, CTHRC1, SLC25A21, TREX2, IL33R, HNRNPH3, C11orf91, ADAMTS2, CKB, RTN4R, RFPL4A, TTC16, AKR1C3, SCIN, ALPL, USHBP1, CCL4, SNX15, ANTKMT, SEC14L1, ST8SIA5, NTM, ZAR1L, NLRP9, RIMBP3, TAS2R19, ASB2, KLRD1, PLPPR3, KRT13, HSPA5, MATCAP2, RTL8A, RASSF7, IL22RA1, LGALS3, MPP4, KLK14, H4C4, MCOLN1, KNDC1, ANP32B, PLEKHS1, CA4, PGPEP1L, PGCKA1, C3orf62, P4HA2, ZNF416, FBRS, HPRT1, TGM1, CFAP54, ANKRD2, CORIN, LYNX1, GLT1D1, EIF1, PCBP2, STEAP2, GNG7, ACTR2, FAM151A, IGFBP3, DDN, SMG7, LILRA4, NLGN2, FCRL6, KLRC3, SCN2A, CLIC3, FLNC, TBC1D3G, NXNL2, GLB1L2, EPN3, APBB1IP, KRT10, TAS1R1, WASHC2A, KLHDC9, GPAT2, MYO5B, C19orf67, LDOC1, BAMBI, NFXL1, ZSWIM9, ZAP70, SAXO1, H1-0, NPTX1, KIRREL3, B3GNT5, PIF1, PROKR2, HEBP1, TPSG1, FAM209B, MAP1LC3B2, DCHS2, CREB5, ADAMTS4, MIOX, GOLGA6C, STX16, FAM124A, LRFN4, DUSP1, ZFP36, LRRC74A, FGFBP2, GK5, DHDH, OR56A4, DOK3, TRPV3, C3orf70, NECAB1, OLAH, ZNF594, TCERG1L, IGF1, ATP6V0C, PPP1R14A, CABP4, SPAG8, PDXP, CYP2S1, ATP10B, GFI1, REM2, FAM47E, TREM2, CXCL16, MSC, LTB4R2, GCM1, HSPB1, ZNF730, ACKR5, EIF1B, SRRM2, S100A9, DNAJB8, FGFRL1, IFITM10, SMDT1, PCDHGC4, MAP3K15, ATP4A, C19orf84, GNLY, TRPC3, ZNF660, CCDC9B, SHISA9, HPN, PIK3R2, PINLYP, SPTSSB, DMRTC2, SIM2, RERE, SLC47A2, EGR1, ABHD12B, ZBED8, SPDYA, ADCY1, CCL3, BRD4, SGSM1, ZNF232, TMEM238, ZNF223, ZNF555, TRNP1, PRRT1, CYP19A1, ZNF584, CCL2, PCDHGA10, GET4, CRYGN, CHMP4B, NRGN, ACOX2, CLDND2, KLRF1, MMACHC, ACKR3, HBEGF, TP53INP2, PROM2, NUDT8, RAB26, MT-ND3, SIRPB1, GAREM1, PROZ, CCL3L1, ACSBG2, OR51I1, KDM6B, COL13A1, PCDHGA12, RABGEF1, ZSCAN10, ZFP36L1, FASLG, ACOT4, KCNJ12, XKR3, RNF17, CFAP77, CELA1, KLF9, LNP1, ALPK2, PDE4C, TH, NTN3
Column: Table2.XLSX-Sheet1-Unnamed_6

Genes (31): EIF1B, RPL27A, PCBP2, F8A1, STX16, POU2AF1, ZNF385A, LMOD2, DNAJB13, HNRNPA3, ANKDD1A, ATN1, SP2, SMDT1, RPL28, VAMP2, RNF26, RPS28, GNG5, POLR2A, PLPPR3, BICRA, RCCD1, PCBP1, FUS, RPL27, MUC1, USB1, NAP1L5, RPS21, IFNL1
Column: Table1.DOCX-6-pink_UP

Genes (15): TPP1, CTDNEP1, HNRNPH3, HNRNPD, RPL41, TGFB1, POM121C, VPS26A, GATAD2B, PITPNB, HPRT1, PABPC1, DPM3, EIF5A, BRD4
Column: Table1.DOCX-6-pink_UP_1

Genes (29): PRKCD, RAB7A, AKIRIN2, PANX2, NFIC, UBE2R2, IHO1, TULP2, DOK3, SLC22A1, RFX2, CSF2RA, CBFA2T3, PAM16, KLF6, LY96, CREB5, TCF7L2, F5, BASP1, KDM6B, KCND1, FBXO24, CRABP2, APOBR, MYADM, MBD6, FABP6, BRI3
Column: Table1.DOCX-6-purple_UP

Genes (25): EIF1, IPO4, DCST2, GSTO2, MAP1LC3B, RLBP1, SF1, TAS1R1, TMC3, CFAP184, MATCAP2, PDLIM4, GPR3, APOA2, MIDN, RABGEF1, KIRREL3, IL27, TREML4, CCNK, TMEM184A, KLLN, C8orf58, U2AF1, CSNK1D
Column: Table1.DOCX-6-tan_UP

Genes (41): FCRL6, P3H4, B3GAT1, FGFBP2, PDGFD, SLC2A12, SLC34A3, PIF1, CARNS1, SOX13, ARHGEF28, EOMES, ARVCF, TBX21, TLR3, LLGL2, CEP78, DHCR24, GLB1L2, C1orf21, ZNF600, JAKMIP2, CUZD1, TTC38, FGF17, SPAG8, ERBB2, TOGARAM2, GZMH, OSBPL5, TTC16, MYO6, ADAMTS4, GK5, PRF1, CDHR3, CACNA2D2, ZMYND10, SGSM1, PTPRM, ADGRG1
Column: Table1.DOCX-6-turquoise_DOWN

Genes (38): TONSL, ZNF324B, DISP2, STKLD1, CCDC78, ARHGEF19, LTB4R2, ZNF30, ZNF232, MRM1, USP28, MLC1, PLEKHF1, JMJD4, ZNF234, RAG1, TSPAN32, SLC33A2, SLC26A1, MIB2, ZNF225, MMACHC, GFI1, ZNF546, ZNF584, PYHIN1, C3orf18, TTC22, CRYGS, ZNF583, UBE2T, METRN, HEMK2, FABP3, SPTBN5, LRRC46, PAFAH2, PYCR3
Column: Table1.DOCX-6-turquoise_DOWN_1

Genes (9): VASH2, FILIP1, SLC35G2, ALDH1L2, JAM2, SMAD9, AGRP, ALKAL2, RGS17
Column: Table1.DOCX-6-black_DOWN

Genes (20): PRF1, GZMB, PRKCG, SH2D1B, ULBP2, ATP6V0C, COXFA4L2, NDUFB3, FASLG, KIR2DL1, ZAP70, KLRK1, MT-CYB, MT-ATP6, MT-CO1, MT-ATP8, MT-ND6, PPP3R1, MT-ND5, ATP4A
Column: Table1.DOCX-12-DEGs

Paper: PMC11233772
